Paper: PMC12234275
Source: Rummagene, which extracts columns of genes from supplementary tables. Genes are given as human symbols even where the study used another organism, and not in the table's order.

Column: BJH-207-284-s001.docx-3-ABL1
Genes (10): CBL, DNMT3A, FLT3, IKZF1, KRAS, NPM1, PRPF8, SETBP1, STAG2, U2AF1

Column: BJH-207-284-s001.docx-3-ASXL1
Genes (9): CDKN2A, EED, GATA1, JAK2, NRAS, PTEN, SF3B1, STAT3, WT1

Column: BJH-207-284-s001.docx-3-BCOR
Genes (10): CEBPA, ETNK1, GATA2, JAK3, MPL, PAX5, PTPN11, SH2B3, STAT5B, ZRSR2

Column: BJH-207-284-s001.docx-3-BCORL1
Genes (9): CSF3R, ETV6, GNAS, KDM6A, MYD88, PHF6, RAD21, SMC1A, SUZ12

Column: BJH-207-284-s001.docx-3-BRAF
Genes (9): CUX1, EZH2, IDH1, KIT, NF1, PIGA, RIT1, SMC3, TET2

Column: BJH-207-284-s001.docx-3-CALR
Genes (9): DDX41, FBXW7, IDH2, KMT2A, NOTCH1, PPM1D, RUNX1, SRSF2, TP53
